Source: Rummagene, which extracts columns of genes from supplementary tables. Genes are given as human symbols even where the study used another organism, and not in the table's order.

Genes (1160): AARS1, AASDHPPT, AASS, ABAT, ABCA9, ABCD4, ABTB1, ACACB, ACAD9, ACADM, ACOT7, ACOT9, ACTB, ACTN2, ADA, ADAM11, ADAM15, ADAM17, ADAM28, ADAM9, ADCY2, ADD1, ADGRB2, ADIPOR1, ADM, ADORA2B, ADRA2A, ADRM1, AFG2B, AGL, AGO2, AHCTF1, AHNAK2, AIF1L, AIMP2, AIP, AKNA, AKT1, ALAS2, ALDH2, ALDH9A1, ALDOA, ALOX5, ANGPT2, ANK3, ANKRD27, ANKRD28, ANLN, ANXA6, AOC3, AP1AR, AP2M1, AP2S1, APLP1, APOA1, APPL2, ARAP1, ARFGAP1, ARHGAP15, ARHGAP19, ARHGAP21, ARHGAP6, ARHGAP9, ARHGEF12, ARHGEF16, ARHGEF18, ARHGEF3, ARHGEF4, ARHGEF5, ARHGEF6, ARHGEF9, ARID3B, ARIH1, ARL3, ARL6IP5, ARNT2, ARPC5L, ASB1, ASB6, ASF1B, ASIC1, ASPM, ASS1, ATAD2, ATF3, ATG16L1, ATM, ATP2A2, ATP5MG, ATP6AP2, ATP6V0A2, ATPAF2, AUP1, AURKA, AURKB, AVP, AZI2, B3GNT4, BAG4, BARD1, BATF, BCAR1, BCL2, BCL9L, BECN1, BEND5, BET1, BIK, BIRC3, BIRC5, BLK, BMP2K, BNIP3L, BNIPL, BRF2, BRIX1, BRSK2, BSG, BTK, BTLA, BTRC, BUB1, BUB1B, BYSL, CA9, CABYR, CACNB3, CALCR, CALY, CAMK1, CAMK1D, CANX, CAPN2, CARD8, CBX1, CBX2, CBX3, CBX7, CBX8, CCDC86, CCDC91, CCL19, CCNA2, CCNB1, CCNB2, CCND2, CCNDBP1, CCNE1, CCNE2, CCNF, CCNT1, CCT3, CCT4, CCT7, CD19, CD1B, CD1C, CD244, CD3G, CD40, CD55, CD6, CD7, CD79A, CD79B, CD8A, CD8B, CD96, CDC123, CDC20, CDC25A, CDC25B, CDC25C, CDC34, CDC42BPA, CDC42EP1, CDC45, CDC6, CDCA3, CDCA5, CDCA7, CDH12, CDK13, CDKN3, CDT1, CEL, CELF2, CELF3, CELSR2, CENPA, CENPE, CENPF, CENPO, CEP55, CFL1, CGNL1, CHD1L, CHD7, CHEK1, CHKA, CHMP1A, CHN1, CHRDL1, CHRNB1, CHTF18, CIAPIN1, CIITA, CINP, CIP2A, CIRBP, CKMT1A, CKS1B, CLASP2, CLDN4, CLDN7, CLEC11A, CLEC4A, CLIC3, CLIC6, CLNK, CMTM8, CNOT12, CNOT3, CNOT7, COG4, COL10A1, COL13A1, COL18A1, COPG1, COQ9, CORO1A, COX4I1, COX5A, CPM, CPT1A, CR2, CRKL, CSE1L, CSF1, CSNK1D, CSNK1G3, CSNK2A1, CST3, CST7, CSTF2, CTBP1, CTDSP2, CTLA4, CTNNBL1, CTR9, CTSL, CTSS, CTTN, CUL3, CUL4B, CUL5, CXCL13, CXCL8, CXCR3, CXCR5, CXXC1, CYC1, CYSLTR1, CYTIP, DACT1, DCP2, DCTN1, DCX, DDAH1, DDX23, DDX27, DDX39A, DDX41, DDX56, DEF6, DERL1, DFFA, DGKD, DHH, DHX38, DIABLO, DICER1, DIP2A, DIXDC1, DKK2, DLG3, DLGAP5, DMTF1, DMXL2, DNAJB9, DNAJC5, DNMT3B, DNTTIP1, DOK3, DPF2, DPH3, DPM2, DPP3, DPY30, DPYSL2, DSCC1, DSN1, DUS2, DUSP10, DUSP6, DZANK1, E2F2, E2F6, EBI3, ECH1, ECT2, EDC3, EDN1, EDN2, EFNA2, EHD3, EIF1AD, EIF2AK2, EIF2S2, EIF3B, EIF4E2, EIF4EBP1, EIF4G1, ELAVL1, ELF3, ELOA, ELOC, ELP1, ELP2, EME1, EMSY, ENC1, ENO1, ENPP1, ENTR1, ENY2, EOMES, EPB41L3, EPC2, EPCAM, EPHA2, EPN3, EPRS1, EPS15, ERAL1, ERBB2, ERCC6L, ERCC8, ERO1A, ESM1, ESR1, ETFA, ETFB, EVL, EXO1, EXOC6, EXOSC2, EXOSC4, EXOSC6, EXT1, F12, F2RL1, F8, FAM110A, FANCB, FANCD2, FAR1, FASLG, FBXL5, FBXO25, FBXO7, FCER2, FDX1, FDXR, FECH, FEM1B, FEN1, FGFR4, FIS1, FKBP1A, FKBP5, FLNB, FN1, FNBP1, FOSL1, FOXF2, FOXM1, FRAT1, FUT1, FXR2, FZD6, G2E3, G6PD, GABPB2, GADD45B, GADD45G, GAL3ST4, GAPDH, GAS7, GATA3, GATAD2A, GCHFR, GFI1, GFPT1, GHRL, GIPC1, GJA1, GJC2, GLYCTK, GMEB2, GMFB, GMPS, GNAI1, GNB5, GNG7, GNGT1, GNS, GORASP2, GPAA1, GPAM, GPANK1, GPI, GPSM2, GPX1, GREM1, GRHL2, GRK5, GRM5, GRWD1, GSK3B, GSPT1, GSPT2, GSTM2, GSTM3, GTF2IRD1, GTF3C2, GTF3C3, GTF3C5, GUCY1A1, GUCY2C, GUSB, GZMA, H1-2, H2AC20, H2AC4, H2AX, H2BC15, H2BC26, HARS1, HAUS1, HBP1, HCLS1, HEXIM2, HHEX, HIPK2, HJURP, HK2, HLA-DMB, HLA-DOB, HLA-DPA1, HLA-DPB1, HLA-DRA, HMGA1, HNRNPAB, HNRNPDL, HOXA13, HOXC13, HPN, HSF1, HSH2D, HSP90AB1, HSPB1, ICAM1, ICAM3, IDH2, IFNAR1, IFNG, IFNGR2, IFNW1, IFT20, IGBP1, IGF1, IGF1R, IGFBP3, IGSF5, IL10RA, IL16, IL18R1, IL18RAP, IL1B, IL27RA, IL2RG, INHBB, INPP5B, INPP5D, INSIG2, INTS9, IPO11, IPO5, IPO9, IRAG2, IRAK3, IRF4, IRF8, ISYNA1, ITGA10, ITGA4, ITGA5, ITGAL, ITK, ITPR1, ITPRIP, IWS1, JAK1, JAK2, JAML, JARID2, JCHAIN, KANSL1, KARS1, KAT2A, KCNAB1, KCNG3, KCTD5, KDM4B, KEAP1, KHDRBS1, KIF11, KIF13B, KIF15, KIF20A, KIF23, KIF2C, KIF4A, KIR2DL4, KISS1, KLC3, KLF11, KLF12, KLF13, KLF6, KLRB1, KLRC1, KLRD1, KLRG1, KMT2E, KMT5A, KMT5C, KNL1, KPNA1, KPNA2, KRAS, KRIT1, KRT18, KRT20, KRT8, KSR2, KY, LAD1, LAMA5, LANCL1, LAT, LAT2, LATS2, LAX1, LCN2, LCP2, LCT, LDHA, LEF1, LIME1, LIMS1, LIN9, LIPT1, LMNB1, LMNB2, LOX, LRATD2, LSAMP, LSM10, LSM8, LSR, LTA, LTA4H, LTB, LY6H, MACF1, MACO1, MAD2L1, MAF, MAF1, MAGEA11, MAL2, MAN2A2, MAOA, MAP1B, MAP1S, MAP2K4, MAP7D3, MAPK15, MAPT, MARK2, MBNL1, MCM10, MCM4, MCM6, MCU, MED10, MED13, MED13L, MED6, MEF2C, MEGF10, MELK, MEN1, METAP2, MFAP2, MFNG, MGAT3, MICAL1, MIER1, MIS12, MIS18BP1, MRGBP, MRGPRX2, MRPL11, MRPL12, MRPL13, MRPL2, MRPL21, MRPL27, MRPL3, MRPL49, MRPL55, MRPL58, MRPS12, MRPS17, MRPS18A, MRPS2, MRPS30, MRPS5, MRPS9, MRTFB, MSH6, MSN, MTA1, MTA2, MTA3, MTFR1, MTIF2, MTMR7, MTMR9, MTX1, MXD4, MYH10, MYL9, MYO10, MYOF, MYOM1, MYOM2, N4BP3, NAP1L1, NAXE, NBN, NCAPD3, NCAPG, NCAPH2, NCOA3, NCOA7, NCOR1, NCR3, NCSTN, NDUFA13, NDUFAF2, NDUFV1, NDUFV2, NECTIN4, NEDD4L, NEK2, NEK6, NELFE, NFIC, NFIX, NFKB1, NFKBIB, NFRKB, NHERF2, NLRP3, NME1, NME4, NMT1, NOC4L, NOL3, NOL4, NOLC1, NOP56, NOS3, NOTCH3, NR2C1, NR2C2, NR2E3, NR2F1, NR3C1, NRBP1, NTAQ1, NTRK2, NUB1, NUCLEOLIN, NUMB, NUP155, NUP62CL, NUP93, NUPR1, NVL, NXN, OBSCN, OBSL1, ODF2, OGA, OGT, OIP5, OPTN, ORC6, OTUB1, OXT, P2RX2, P2RY12, P2RY13, P4HA2, PA2G4, PAFAH1B1, PAG1, PAK4, PARP3, PBX1, PCDH7, PCF11, PCM1, PCSK7, PDCD1, PDCD2, PDCD4, PDCD6IP, PDGFB, PDHX, PDK1, PDK3, PDLIM3, PDLIM7, PDS5A, PDZD2, PELO, PEX13, PEX7, PFDN5, PFKL, PGF, PHF12, PHF21A, PI4K2B, PI4KA, PIGU, PIK3CG, PIM2, PIN1, PISD, PITX1, PKM, PKMYT1, PKN1, PLAU, PLAUR, PLCG2, PLCL2, PLD1, PLEC, PLGRKT, PLK1, PLK4, PLPP2, PLTP, PLXNB3, PMAIP1, PMPCA, PNOC, POLA2, POLDIP2, POLE3, POLR1G, POLR2D, POLR2I, POLR3A, POMC, POP1, POU2AF1, POU2F2, PPFIA2, PPM1G, PPP1R14B, PPP1R15A, PPP2R1A, PPP3CC, PPP6R1, PPP6R3, PPRC1, PRAME, PRC1, PRDM1, PREX1, PRKACA, PRKAR2A, PRKCB, PRKCSH, PRP4K, PRPF31, PRPF38B, PRPF40A, PSIP1, PSMB7, PSMC3, PSMD12, PSMD14, PSMD3, PSMD7, PSME3, PSME4, PSTPIP1, PTGDR, PTGER3, PTGES2, PTP4A2, PTP4A3, PTPN13, PTPN22, PTPN23, PTPN3, PTPN7, PTPRCAP, PTPRU, PTTG1IP, PUF60, PURA, PUS1, PWP1, QTRT1, RAB11FIP2, RAB11FIP4, RAB18, RAB1B, RAB25, RAB27A, RAB30, RAB8B, RABEP1, RACGAP1, RAD21, RAD51D, RAD54L, RALGAPA1, RALGAPB, RALY, RAMP3, RANBP9, RAP1GAP, RASGRP2, RASSF2, RBBP4, RBBP6, RBBP8, RBM15, RBM24, RBM25, RBM39, RBM42, RBM45, RBMS1, RC3H2, RCC1, RCN1, RCOR3, RECQL4, RELB, REXO4, RFC1, RFC2, RFTN1, RFX5, RGS4, RHOD, RHPN1, RHPN2, RILPL2, RIMS2, RIN2, RIPOR2, RND2, RNF138, RPA1, RPA2, RPL13, RPP25, RPS27L, RPS6KB2, RRAGA, RRAGB, RRAGD, RRBP1, RRM2, RRS1, RTN1, RUNX3, RUSC1, RUSC2, RUVBL2, RYR3, S100A8, S100A9, S1PR4, SAFB, SCAF4, SCT, SEC23IP, SEC62, SECISBP2, SEMA4D, SENP5, SERP1, SERPINA1, SERPINB1, SERPINE1, SERPINE2, SERPINF2, SERPINH1, SESN1, SETBP1, SF3A3, SF3B3, SFMBT1, SGF29, SGO1, SH2D1A, SH3BGRL2, SHB, SHMT2, SIAH2, SIPA1L1, SIPA1L3, SIRT1, SKA1, SKA3, SKI, SKP1, SLAMF1, SLAMF7, SLC18A2, SLC1A5, SLC25A1, SLC25A10, SLC25A12, SLC27A2, SLC30A3, SLC30A9, SLC3A2, SLC46A1, SLC4A1AP, SLC7A1, SMAD6, SMARCAD1, SMARCE1, SMCHD1, SMG7, SNRK, SNRPA, SNRPA1, SNRPB, SNRPB2, SNTB2, SNX1, SNX27, SOD1, SOX11, SPAG5, SPART, SPATA2, SPC25, SPEG, SPINT1, SPNS1, SPP1, SPRY1, SPSB1, SPTBN2, SPTBN4, SRC, SRP19, SRPK2, SSR1, SSX2IP, ST3GAL3, STAMBP, STAT4, STAT5A, STAT5B, STAT6, STIL, STIM1, STIP1, STK3, STK4, STRADA, STRN4, STX1A, SUPT6H, SUPT7L, SURF6, SUZ12, SYNC, SYT11, SYT9, TAF13, TAF15, TAF1B, TAF6, TAF9B, TARS1, TBX2, TCAP, TCOF1, TEAD4, TFPI, TFRC, TGFBR3, TGFBRAP1, TGOLN2, TH, THOC1, THOC3, THPO, TIFA, TIMM17B, TINAGL1, TINF2, TKT, TLR8, TLR9, TMED10, TMEM132A, TMPRSS2, TMSB10, TNFAIP1, TNFRSF10B, TNFRSF12A, TNFRSF13B, TNFRSF14, TNFRSF17, TNFRSF1A, TNIP2, TNNI2, TNNT1, TOMM40, TOP1, TOR1AIP2, TP53AIP1, TPD52L2, TPI1, TPM2, TPRN, TPX2, TRAF4, TRAF7, TRAIP, TRAPPC3, TRAT1, TRERF1, TRIB3, TRIM11, TRIM39, TRIM69, TRIP10, TRIP13, TRIP4, TRMT1L, TROAP, TSGA10, TTC19, TTK, TUBB4B, TXNRD1, U2AF1, U2AF2, UBASH3A, UBD, UBE2I, UBE2N, UBE2S, UHRF1, ULK2, UNC13B, UPP1, URI1, USP10, USP39, USP6NL, UTP20, VAMP2, VAPA, VASN, VASP, VDAC2, VEGFC, VPS13A, VPS37A, VPS37B, VPS45, VPS4A, VRK1, WAS, WASHC2C, WASHC3, WDR12, WIPF1, WWC1, WWOX, XAB2, XPO7, XPOT, XRN1, YARS1, YARS2, YIF1A, YIPF3, ZAP70, ZBTB32, ZC3H14, ZC3H15, ZC3H18, ZC3HAV1, ZER1, ZFPL1, ZFYVE16, ZGPAT, ZIC2, ZKSCAN7, ZMYND10, ZMYND19, ZNF10, ZNF227, ZNF239, ZNF302, ZNF33A, ZNF33B, ZNF408, ZNF510, ZNF541, ZNF593, ZNF598, ZNF707, ZNF76, ZSCAN20, ZWINT
Column: pcbi.1004115.s004.xlsx-Sheet1-Unnamed_11

Genes (776): ABCA3, ABCF1, ABL1, ABL2, ACADM, ACSL5, ACTC1, ACTN1, ADAM2, ADIPOR1, ADNP, ADRA2A, ADRA2C, AEBP2, AGAP2, AGL, AGTR1, AIFM1, AKT1, ALDH18A1, ALMS1, ALOX5, AMH, ANAPC16, ANGPT2, ANK2, ANKRD12, ANKRD28, ANLN, ANP32B, AP2M1, AP2S1, AP3B2, APH1B, ARFGAP1, ARFGEF2, ARHGAP15, ARHGAP9, ARHGEF3, ARID4B, ARL6IP5, ARL8B, ARPC2, ARPC5L, ARRB2, ASGR2, ASIP, ASPM, ATAD2, ATAD5, ATG12, ATM, ATP2A2, ATP5F1B, ATP6AP2, AURKA, AURKB, AZI2, B3GNT4, B4GALT3, BAG6, BANF1, BARD1, BCAP31, BCL2, BET1, BEX3, BGN, BLM, BSND, BUB1, BYSL, C1RL, CA9, CACNB3, CAD, CAMKK2, CANX, CAPN3, CBX2, CBX3, CBX7, CBY2, CCL13, CCL23, CCN4, CCNA2, CCNB1, CCNB2, CCND2, CCNE1, CCNE2, CCNF, CCNG1, CCT2, CCT3, CCT7, CD1B, CD1C, CD33, CD3D, CD48, CD53, CD7, CD74, CD79A, CDC20, CDC25B, CDC25C, CDC42BPB, CDC45, CDC73, CDCA3, CDCA5, CDCA7, CDCA8, CDKN3, CDYL, CEACAM5, CELF1, CELF2, CENPA, CENPE, CENPF, CENPK, CENPO, CEP152, CEP55, CFAP68, CFH, CFL1, CFL2, CFP, CGNL1, CHEK1, CHRNB1, CHTF18, CHUK, CIP2A, CKS2, CLEC4A, CLIC6, CLK1, CNOT6, COL4A1, COL4A2, COL4A3, COL4A6, CORO2A, CPSF6, CPT1A, CRABP2, CRY2, CS, CSE1L, CSNK2A1, CSNK2B, CSRNP2, CSTF1, CTNNA3, CTSD, CTSS, CUL4B, CUX1, CXCL12, CYTIP, DCP1B, DDIT4, DDX23, DDX27, DDX41, DENND1A, DGCR8, DHX16, DHX9, DIABLO, DKC1, DLG3, DLGAP5, DLX3, DNAJB9, DNM3, DNMT3B, DNTTIP1, DOK2, DPM2, DPP3, DRAP1, DROSHA, DSN1, DTL, DUSP7, E2F2, E2F3, E2F7, E2F8, ECT2, EEFSEC, EIF2B2, EIF3B, EIF4G1, ELANE, ELF3, ELK4, ELOA, ELP1, EME1, ENC1, ENO1, ENOX2, EPB41L2, EPHB3, EPHB4, EPHX2, EPS15, ERCC3, ERCC6L, ERLIN1, ESM1, ETV4, EWSR1, EXO1, EXOSC2, EZR, F11, F12, F2RL1, F8, FAF2, FAM107A, FAM110A, FANCD2, FANCE, FANCG, FANCI, FAS, FBH1, FBLN1, FBXO5, FBXW2, FCER1A, FEN1, FES, FFAR2, FGF7, FGFR3, FGR, FIBP, FKBP1A, FLNB, FNBP1, FOS, FOXM1, FOXS1, FSCN1, FSD1, FST, FXR1, FXYD1, GADD45A, GALT, GAPDH, GCA, GDF11, GDI1, GDPD2, GLUD1, GMCL1, GMEB1, GMNN, GMPS, GNA12, GNG7, GPD1, GPI, GPR183, GPSM2, GPT, GPX1, GREM2, GRIA2, GRWD1, GSK3B, GSTM2, GSTM3, GSTM4, GTF3C1, GYS1, GZMB, H2AX, HACD3, HAUS7, HCFC1, HCK, HCRT, HDAC2, HELB, HELLS, HEXIM2, HHEX, HIF1AN, HIP1R, HIPK1, HIPK2, HJURP, HK1, HLA-DMB, HLA-DPB1, HLTF, HMGB2, HMMR, HNRNPAB, HOXA9, HOXC10, HOXC13, HOXC9, HOXD12, HPN, HR, HSD17B10, HSP90AB1, HTR1D, ICAM3, IFI16, IFT54, IGFBP5, IGLL1, IGSF5, IL15RA, IL16, IL17RB, IL18R1, IL18RAP, IL1B, IL1R2, IL20RA, IL27RA, IL2RB, IL2RG, ING4, INHA, INPPL1, INTS4, IPO4, IPO9, IQCN, IRAK3, IRF2BP1, IRF2BP2, ISG20L2, ITGB5, JAK2, JAM2, JAML, JCHAIN, JUN, KAT6B, KCNAB1, KCTD5, KDELR1, KDM5B, KHSRP, KIAA0513, KIF11, KIF15, KIF18A, KIF20A, KIF20B, KIF22, KIF23, KIF24, KIF2C, KIF4A, KL, KLC1, KLC2, KLC3, KLRB1, KMT5A, KNL1, KNSTRN, KNTC1, KPNA2, KRT19, KRT8, LAD1, LBX2, LCN12, LGALS1, LIF, LIG1, LIN9, LMNB1, LMNB2, LNPEP, LPXN, LSAMP, LSM2, LY6H, LYPLA2, MAD2L1, MAF, MAGI3, MAOA, MAP1B, MARCKSL1, MARK2, MARK3, MBTPS2, MCAM, MCM10, MCM2, MCM3, MCM4, MCM6, MCM7, MCU, MDN1, MED12, MEIS1, MELK, MFN1, MFNG, MICU2, MIER1, MIS18BP1, MITD1, MKI67, MNDA, MRGBP, MRPL27, MRPL53, MRPS16, MS4A7, MTG1, MXD1, MXD3, MYCBPAP, MYL6, MYRIP, N4BP3, NAA10, NAA15, NABP2, NCAPG, NCAPG2, NCAPH2, NCBP2, NCDN, NCR3, NELFE, NFE2L3, NFKBIZ, NLGN1, NME1, NOC4L, NOLC1, NONO, NOP56, NOSTRIN, NR0B1, NR2C2, NRSN2, NSD1, NSDHL, NUF2, NUP153, NUP155, NUP93, NVL, OCRL, ODF2, OGN, OIP5, OLFML3, ORC1, ORC6, OSBP, P2RX1, P2RY13, P2RY2, P4HA2, PA2G4, PAFAH1B3, PAK1IP1, PAK2, PARP2, PARP3, PARP4, PAX2, PBK, PBX1, PCMT1, PCNT, PDCD2, PGF, PHC3, PHF12, PHF20, PIAS2, PIGC, PIGU, PKM, PKMYT1, PLA2G10, PLD1, PLK1, PLK4, PLP2, PLXNA3, PLXNB3, PNMA2, POLA1, POLA2, POLD1, POLD3, POLE, POLR2H, POLR3A, POU2F1, PPARD, PPIL3, PPM1G, PPM1L, PPP1CA, PPP1R14B, PPP2R1A, PPP2R2B, PPP2R2D, PPP2R3A, PPP2R5E, PPP3CC, PRC1, PREX1, PRIM2, PRKAR1B, PRLHR, PRNP, PRP4K, PRPF4, PRRC2A, PRSS23, PSD, PSMB1, PSMB4, PSMB7, PSMD2, PTGER1, PTGER3, PTGES2, PTOV1, PTPN22, PTRH2, PURB, PWP1, RAB1B, RAB3C, RAB3D, RAB8B, RABIF, RACGAP1, RAD51, RAD54L, RAE1, RALGAPB, RAMP3, RARA, RARS1, RASGRP1, RASSF2, RASSF5, RBAK, RBBP8, RBL1, RBMX, RC3H2, RECQL4, RELN, REPS2, REST, RFC4, RFC5, RGS18, RGS4, RHOC, RHOD, RILP, RNGTT, RPL26L1, RPP40, RPS21, RPS27L, RPS6KB1, RPS6KB2, RRM1, RRM2, RRP12, RSF1, RTKN, RUNX1T1, RUSC1, RUVBL1, RUVBL2, S100A12, SAE1, SAT2, SCAF1, SCAF4, SCAF8, SCAND1, SCP2, SEC16A, SEC61A2, SEC61G, SEC62, SELE, SELL, SEMA4G, SEMA6A, SENP5, SERP1, SERPINA1, SERPINE1, SERPINF1, SF3B2, SFXN1, SGO1, SGPL1, SH2D1A, SH3D19, SHMT2, SIAH2, SIX4, SKA1, SKA2, SKP2, SLC16A10, SLC18A2, SLC25A1, SLC25A12, SLC25A20, SLC27A2, SLC40A1, SLX4, SMARCB1, SMARCD1, SMC2, SMC4, SMG7, SMS, SMTN, SNRPA1, SNRPB, SNRPB2, SNX1, SOCS3, SOCS7, SORBS2, SOX3, SPAG5, SPART, SPATA2, SPC25, SPDL1, SPINT1, SPRED2, SPRY4, SPTBN2, SPTBN4, SRI, SRPK3, ST3GAL4, STARD13, STAT4, STAT5A, STAT5B, STAU1, STIL, STIM2, STIP1, STK35, STMN1, STX11, STX1A, STX6, STX8, SUMO3, SUPT6H, SURF4, SYNCRIP, SYNE1, SYTL1, TAC3, TACC3, TAF13, TAT, TBC1D7, TBCE, TBX19, TBX2, TCERG1, TCP1, TERF2IP, TEX10, TF, TGFBR3, TIMELESS, TMEM132A, TMPO, TMSB10, TNFRSF11B, TNFRSF13B, TNFRSF14, TNFRSF17, TNIP2, TOP2A, TOR1AIP2, TP73, TPX2, TRAF4, TRIB3, TRIM24, TRIM3, TRIM32, TRIM37, TRIP13, TROAP, TSSK3, TTC3, TTK, TTPAL, TUBA1A, TUBB, TUBB4B, TUBG1, TXNIP, TXNRD1, TYMS, U2AF1, UBE2I, UBE2S, UBQLN4, UBR1, UBXN4, UFD1, UHMK1, UHRF1, ULK1, ULK2, UMPS, UTP14A, VARS1, VASN, VCAM1, VEGFA, VEZT, VIPR2, VPS11, VPS36, VPS37B, VPS37D, WASHC3, WBP4, XPNPEP1, XRCC3, YWHAH, ZBTB33, ZBTB47, ZNF106, ZNF202, ZNF239, ZNF473, ZNF707, ZRANB1, ZWILCH, ZWINT
Column: pcbi.1004115.s004.xlsx-Sheet1-Unnamed_13

Genes (21): ADGRL2, CDC6, CDCA8, CKS2, CSE1L, DLGAP5, DUT, EGLN1, EHBP1, GART, LAMA5, MARCHF5, MED21, OIP5, ORC1, PIR, PTPN12, R3HDM2, SPC25, STK24, TPX2
Column: pcbi.1004115.s005.xlsx-29_gene_signature-Table_S4
Caption: which were negatively correlated with signalling entropy and 21 of which were positively correlated (**S4 Table**)  The genes utilised to construct the signalling entropy prognostic score in lung adenocarcinoma.Genes are separated into those found to positively correlate with signalling entropy and those negatively correlated.(XLSX)  Click here for additional data file

Genes (8): CAMK1, CCL11, DUSP8, GPC4, PTPRO, RNF130, SCNN1B, SF3A2
Column: pcbi.1004115.s005.xlsx-29_gene_signature-Unnamed_3

Genes (217): ADIPOR1, AGL, AKT1, ANKRD28, ANLN, AP2M1, AP2S1, ARFGAP1, ARPC5L, ASPM, ATAD2, ATP2A2, AURKA, AURKB, B3GNT4, BARD1, BCL2, BUB1, BYSL, CA9, CACNB3, CBX2, CBX3, CCNA2, CCNB1, CCNB2, CCNE1, CCNE2, CCNF, CCT3, CCT7, CDC20, CDC25B, CDC25C, CDC45, CDCA3, CDCA5, CDCA7, CDKN3, CENPA, CENPE, CENPF, CENPO, CEP55, CFL1, CHEK1, CHTF18, CIP2A, CPT1A, CSE1L, CSNK2A1, CUL4B, DDX23, DDX27, DDX41, DIABLO, DLG3, DLGAP5, DNMT3B, DNTTIP1, DPM2, DPP3, DSN1, E2F2, ECT2, EIF3B, EIF4G1, ELF3, ELOA, ELP1, EME1, ENO1, ERCC6L, ESM1, EXO1, EXOSC2, F12, FAM110A, FANCD2, FEN1, FLNB, FOXM1, GAPDH, GMPS, GPI, GPSM2, GRWD1, GSK3B, H2AX, HEXIM2, HIPK2, HJURP, HNRNPAB, HOXC13, HPN, HSP90AB1, IGSF5, IPO9, KCTD5, KIF11, KIF15, KIF20A, KIF23, KIF2C, KIF4A, KLC3, KMT5A, KNL1, KPNA2, KRT8, LAD1, LIN9, LMNB1, LMNB2, MAD2L1, MARK2, MCM10, MCM4, MCM6, MCU, MELK, MIS18BP1, MRGBP, MRPL27, N4BP3, NCAPG, NCAPH2, NELFE, NME1, NOC4L, NOLC1, NOP56, NR2C2, NUP155, NUP93, NVL, ODF2, OIP5, ORC6, PA2G4, PBX1, PDCD2, PHF12, PIGU, PKM, PKMYT1, PLK1, PLK4, PLXNB3, POLA2, POLR3A, PPM1G, PPP1R14B, PPP2R1A, PRC1, PREX1, PRP4K, PSMB7, PTGES2, PWP1, RAB1B, RACGAP1, RAD54L, RALGAPB, RBBP8, RC3H2, RECQL4, RHOD, RPS6KB2, RRM2, RUSC1, RUVBL2, SCAF4, SENP5, SERP1, SGO1, SHMT2, SIAH2, SKA1, SLC25A1, SLC27A2, SMG7, SNRPA1, SNRPB, SNRPB2, SPAG5, SPATA2, SPC25, SPINT1, SPTBN2, SPTBN4, STIL, STIP1, STX1A, SUPT6H, TAF13, TMEM132A, TMSB10, TNIP2, TOR1AIP2, TPX2, TRAF4, TRIB3, TRIP13, TROAP, TTK, TUBB4B, TXNRD1, U2AF1, UBE2I, UBE2S, UHRF1, ULK2, VPS37B, ZNF239, ZNF707, ZWINT
Column: pcbi.1004115.s006.xlsx-Sheet1-Table_S5
Caption: and TCGA data sets. The two gene lists displayed an overlap of 47 genes (**S5 Table**)  Genes utilised in the gene set enrichment analysis to identify gene sets associated with signalling entropy’s prognostic power in breast and lung cancer.In the case of breast cancer these are prognostic genes which correlate with signalling independently of ER status and grade and whose prognostic power is also independent of these variables, in both METABRIC data sets. In the case of lung cancer, these are prognostic genes which are correlated with signalling entropy independently of tumour stage and whose prognostic power is also independent of stage, in both the TCGA and Director’s Challenge lung adenocarcinoma data sets. Genes are separated into those found to positively correlate with signalling entropy and those negatively correlated.(XLSX)  Click here for additional data file

Genes (94): ACADM, ADRA2A, ALOX5, ANGPT2, ARHGAP15, ARHGAP9, ARHGEF3, ARL6IP5, ATM, ATP6AP2, AZI2, BET1, CANX, CBX7, CCND2, CD1B, CD1C, CD7, CD79A, CELF2, CGNL1, CHRNB1, CLEC4A, CLIC6, CTSS, CYTIP, DNAJB9, ENC1, EPS15, F2RL1, F8, FKBP1A, FNBP1, GNG7, GPX1, GSTM2, GSTM3, HHEX, HLA-DMB, HLA-DPB1, ICAM3, IL16, IL18R1, IL18RAP, IL1B, IL27RA, IL2RG, IRAK3, JAK2, JAML, JCHAIN, KCNAB1, KLRB1, LSAMP, LY6H, MAF, MAOA, MAP1B, MARCHF2, MFNG, MIER1, NCR3, P2RY13, P4HA2, PARP3, PGF, PLD1, PPP3CC, PTGER3, PTPN22, RAB8B, RAMP3, RASSF2, RGS4, RPS27L, SEC62, SEPTIN1, SERPINA1, SERPINE1, SH2D1A, SLC18A2, SLC25A12, SNX1, SPART, STAT4, STAT5A, STAT5B, TBX2, TGFBR3, TNFRSF13B, TNFRSF14, TNFRSF17, VASN, WASHC3
Column: pcbi.1004115.s006.xlsx-Sheet1-Unnamed_3

Genes (101): ANP32A, ANP32B, AP1AR, ASPM, ATP2B1, AURKA, AURKB, BIRC5, BUB1B, BZW1, CCNA2, CCNB1, CCNB2, CDC20, CDC25A, CDCA3, CDKN3, CDT1, CENPA, CENPE, CENPF, CEP55, CHAF1A, CHEK1, CKS1B, CSTF2T, DENND1A, DLGAP5, ECT2, EHBP1, EIF2S2, ERLIN1, ERO1A, FANCA, FBXO5, FEN1, FOXM1, GAPDH, GART, GGH, HDAC2, HJURP, HK2, HMMR, IGF2BP2, ITGB1, JARID2, KIF11, KIF20A, KIF23, KIF2C, KIF4A, LDHA, MAP3K7, MAP4K4, MCM4, MELK, MKI67, MYBL2, NCAPD2, NCAPG, NCAPH, NDC80, NEK2, NUP37, OIP5, PBK, PDCD2, PFKP, PKM, PLK4, PLOD2, PRC1, PSMB7, RACGAP1, RANGAP1, RIPK2, RRM2, SEC61G, SFXN1, SKA1, SPC25, STC2, STK24, STRAP, SYNCRIP, TACC3, TCP1, TEAD4, TK1, TMPO, TPX2, TRIP13, TROAP, TTK, TYMS, UBE2E3, UBE2S, WDHD1, YARS2, ZWINT
Column: pcbi.1004115.s006.xlsx-Sheet1-Unnamed_6

Genes (47): ACHE, APOD, ARHGDIB, BAHD1, BCAM, C1orf116, CACNB1, CADM1, CYB5R1, DLC1, DOK1, DOK4, DPP4, DPYSL2, EFNB2, FABP3, FCGRT, GLS, GNG7, GPC4, HDAC5, HOPX, ICAM1, IFNAR2, IL16, KAT8, KLF4, LDOC1, MAPRE3, PBXIP1, PDXK, PEBP1, RAB11FIP1, RASA4, RASGRP1, RFTN1, RPS6KA1, SDC1, SEMA4A, SOD3, SPOP, SSR4, SYNE1, TNIK, TRIM38, VAMP8, ZMYM6
Column: pcbi.1004115.s006.xlsx-Sheet1-Unnamed_9

Paper: PMC4368751 (part 2 of 2)
